Paper: PMC3191232
Gene lists read by software from the paper's tables and supplementary files (Rummagene). Names were converted to human gene symbols, whatever the organism studied; row order is not kept.

Column: v1.xml-Table_1-Gene
Genes (15): TCEAL8, BEX2, CYP1A1, SLC2A10, PPP1R1B, SCGB2A1, SH3PXD2A, NUPR1, GDF15, TNFSF10, ETV5, SCGB2A2, LAMP3, UNC5A, RORC
